Paper: PMC9530610
Source: Rummagene, which extracts columns of genes from supplementary tables. Genes are given as human symbols even where the study used another organism, and not in the table's order.

Column: mmc1.docx-0-Unnamed_0
Genes (11): CD5, CD2, CD19, NCAM1, DPP4, B3GAT1, CD7, CCR7, CD8A, PTPRC, CD4
